Paper: PMC5678157 (part 1 of 2)
Gene lists read by software from the paper's tables and supplementary files (Rummagene). Names were converted to human gene symbols, whatever the organism studied; row order is not kept.

Column: 41598_2017_15347_MOESM2_ESM.xls-MS_Experiment_Data_1-Table_S1_Identified_proteins_in_the_human_membrane_proteome_of_hiPSCs_hESCs_and_somatic_foreskin_fibroblast_HFF
Caption: mass spectrometry and the above three integrated protein profiles were listed in Supplementary Tables **S1**  Supplementary Tables S1
Genes (915): SLC25A5 TIMM44 SLC2A3 QSOX2 OPA1 DNAJC11 NUP210 RAB7A NIBAN2 MLEC NDUFB10 RSL1D1 RPL4 PLEC TUBA1A PROM1 SOD2 ADA LMAN1 ANXA2 RFTN1 SEL1L SQOR SSR2 RTN3 STX12 RAB31 SLC35B2 ATP1B3 GDI2 ARSL CYB5R1 CD151 ITGA6 COXFA4 FNDC3B TMEM205 MPV17L2 MT-ATP6 ENO1 CLPTM1 OAT VAPB REEP5 EMC1 CERS2 HFE RTN4 CNIH4 PDCD6IP RPS3 PTDSS1 CKAP4 DHRS7 RPS7 UGT8 THY1 ARL1 NME1 XXYLT1 ITGA3 GLB1 NT5DC2 RAB27B GPR143 HMOX2 FAM20B FADS2 NDUFC2 SLC33A1 PRXL2A CANX TSPAN6 HNRNPF NNMT VMP1 TPBG CTNNB1 ALB EPHA2 MT-ND4 IFITM3 AHNAK ATP6AP1 NLGN3 C2CD2 ALG6 RAB18 HADH SNAP23 NCLN ABHD17B PBXIP1 AGPAT1 G6PC3 LDHA CDC42 VDAC3 SCD NDC1 TMED2 LMAN2 RPS4X TMEM14C CYB5R3 COX7A2 PROCR SLC25A29 AGPAT5 PLXNA1 PFN1 UBAC2 TCIRG1 ENPP1 GALNT7 SEC63 CTSD STT3A ABCD3 KRT19 ERBIN AKAP1 P4HB GYG1 RPL5 SLC7A5 TMEM109 MME KRT1 LDHB VAT1 ANXA11 DHODH POR TOMM7 MATR3 ANXA4 PSAP RPL7A COX15 ALG1 NSDHL KRT8 HM13 SCAMP3 TMED4 UQCRB LRRC32 LEMD3 ERGIC2 SSBP1 WLS SEC61A2 ACAT1 PTGFRN DPM3 PLIN3 RRAS2 SLC12A4 JAGN1 TMED5 RDH11 HSPB1 DIPK1A ICMT LPCAT3 ABHD8 LMNB1 MTCH2 EMD RECK TBL2 ACTR3B LAMTOR1 SLC27A3 SFXN1 APMAP MFGE8 FN1 RPL23 GNAQ STX6 MGST1 MPDU1 GNG12 RPL18 MYADM TM9SF2 SLC25A12 ARL8B UQCR11 GLG1 TSC1 STT3B PRPF8 SELENON CERS4 MYOF GPD2 UGP2 MTCH1 COL6A1 PTGIS RAC1 TUBB3 SELENOT HNRNPC PCYOX1 LRP1 KIRREL1 CHST4 HADHA PDIA6 SLC38A1 ACTB MGST3 YIF1B PGRMC2 CNP TRAM1 PDHB HNRNPU CYB5B MRPL44 SLC25A10 NNT ZMPSTE24 VAMP3 CPT1A MAN1A2 CSE1L MT-CYB GPC4 AGK RPL17 BST1 GNAO1 PRODH TSPO TUFM ITGA5 PIGS VAMP7 CAP1 ANO6 KDELR1 SLC25A1 GNAI3 MT-ND2 SPTLC1 LBR MAN1A1 PPP2R2B SLC25A11 TMBIM6 SLC16A3 HSP90B1 SAR1B WFS1 CLDN7 BSCL2 MCU MRPL47 SLC44A1 DPY19L3 MGAT1 FAF2 RHBDD2 ABCC1 ORMDL2 MEST RAB3B HMGCR ATP5MF ARL6IP1 DHCR7 TMEM161A CYP2S1 RETSAT DAG1 SACM1L ATP5F1C RPS15 ITGAV SEC22B MAGT1 BCAP31 RAB5C SEC61A1 SNRPD1 SYS1 TMED9 RPN2 ESYT2 RHOQ FAM3C MYBBP1A GGT7 TMEM259 CALR EPHA1 HAX1 COA3 RHOT1 SDHD CLN8 DHRSX LNPEP TFRC RRAS CYBRD1 PKMYT1 TMEM41B ITGB1 PDGFRB HSD17B12 RPS25 TMEM43 LAMP2 NDUFA11 SLC4A7 HSPA8 EPB41L3 SERPINH1 TAP1 VDAC1 MOGS MIA3 ACP2 COPG1 LRRC8A ATP6V0A2 PTPN1 KDELR2 RPL13A ERLIN2 NUCB1 RAB13 LGALS3 GNAI2 SLC1A5 TIMM50 MTX1 GNAS SLC25A24 CCDC51 ATP1A1 TMEM97 ANPEP IQGAP1 PLPP1 GNAT3 ICAM1 SLIRP RAB10 COX5B REEP6 MRPL43 NOP58 ERGIC1 HLA-B ALPL SLC25A4 DLAT UGGT1 ABHD12 APP FKBP11 COL1A2 HMOX1 NCSTN TMX4 MT-CO2 OCIAD2 AKR1C2 ACTR1A TOMM5 GCNT2 CAPNS1 ATAD3A SLC2A1 ARF1 ATL2 ATP5MK RDH10 HSPA9 RPS2 SLC7A1 CLPTM1L MRPS9 SPNS1 TUBB4B IDH3A CALHM2 SEC62 LNPK HLA-A SLC35E1 FAM162A PREB IGF2R TOMM40 SLC25A6 RCE1 ECE1 SDHA VASN ACSL1 TOMM22 FLOT1 UQCRQ PCYT1A GALNT2 EXTL2 CIT ENG ERG28 ACTG2 RAB14 MFF EEF2 SLC75A1 CCDC47 MPV17 ACTN1 MRPS35 RPL18A HAS1 RCN3 RAB34 TMEM165 CHCHD3 EGFR EFR3A TM9SF3 VMA21 ATP2B4 GALNT1 APOE RPL19 DHRS3 ATP13A1 PGAM5 ANTXR1 B3GNT7 PNPLA6 ANTXR2 DDX5 TMEM126A PPP1R2 PIP4P1 ANO10 GPNMB RAB6A USO1 EPCAM FUNDC1 TOMM40L CCT6A MTDH NPC1 TMED10 PON2 RPS9 CD59 TAGLN GOLT1B SEC61G MYO1C TMEM256 LGALS1 MGST2 HSD17B11 HNRNPK NIBAN1 SDCBP S100A11 ATP1B1 CYP20A1 TMEM87B TMX2 AFG3L2 COX6C SDHC PIGK LRRC59 RPL9 ALDOA PEX14 BCL2L13 RAB35 SMPDL3B ITGA2 SPCS1 ASPH RAB5B LETM1 RHOT2 EBP CAVIN3 ATP5F1A PLSCR1 KIAA2013 FAP SERPINE2 TM7SF2 TOR1AIP1 MCAM GHITM ATL3 SLC39A7 DSG2 EHD2 FKBP8 TM9SF4 APOL2 NDUFB5 THBS1 SHMT2 MICU1 DAD1 FASN TPP1 DDRGK1 SLC38A5 COLEC12 DOLPP1 RPL27A DPM1 RPS20 SLC38A9 MT-ND1 TMX3 RAB2A SLC16A1 KRT7 DEGS1 RPS16 UBXN4 FLNC TMEM119 ESYT1 SERPINE1 TMCO1 NCEH1 PEX11B ABCB7 CTSB FARSA TUBB6 GAPDH MTARC1 ATP5MG CDH1 RPS6 STX18 SLC5A6 COMT KDELR3 BAG2 IER3IP1 VAPA IPO5 YWHAQ COL1A1 GNB2 CYC1 FOXP1 ERBB2 SURF4 DOLK FAR1 ITGB5 ECH1 TECR SEC11A MAL2 PANX1 NDUFB4 VAMP8 COPB1 RPS8 ALDH18A1 ATP2A2 BCAM RPL31 ATAD3B DNAJC5 MYH9 CAVIN1 AKAP12 GCN1 M6PR JUP SSR3 ITPR1 STOM RPL13 RPS26 MT-CO1 RBMXL2 ACSL3 PHB2 SPG7 PKM TOMM20 RAP2C STX8 GPI SLC30A7 PLXNC1 RPS24 RPS5 DCAKD LAMP1 MAN1B1 TIMM17A CISD2 DERL1 DNAJC16 ITM2C CTNNA1 SCO1 PGRMC1 MSMO1 MFSD1 NUP85 CYB5A RFT1 SGPL1 ADCY3 LIN28A TMEM87A PPIA TPM1 UQCRC1 TP53I11 SIGMAR1 SSR1 RALA VCL GSN F11R RPS13 GPM6B SLC12A9 EMC3 LPCAT1 TRABD DDX3X MTFP1 GALNT17 MFN2 PLPP3 RAB8A CD81 CFL1 NDUFA9 PHGDH APOO SRPRA NT5E MMP14 PGAM4 CLN6 ATP5F1B IKBIP NPM1 PODXL PLSCR3 KRT9 NDUFB6 PVR COX20 AASS EIF3F PTK7 SLC25A22 MFN1 ACP3 RAB32 RAB1B POSTN MCTP2 TRPV2 PTRH2 GOLM1 IGF2BP2 PRKAG1 ALG5 HSPA5 LMF2 SAMM50 NAPA DPAGT1 GOLGB1 STOML2 FLOT2 CD44 BST2 YWHAZ ITM2B ANXA6 RMDN3 PLPP2 SLC7A3 LRPPRC RPS23 RAB9A CLU GOSR1 RAB11B OSBPL8 VKORC1L1 TAP2 SEC61B VDAC2 RAB8B RPS15A SCCPDH TLN1 STX7 SLC25A3 GPX8 KTN1 MXRA7 MYO1D NECTIN2 CAND1 DDOST EXD2 ITGB3 KRT2 HIGD2A ANXA1 PDIA3 RPN1 TPST1 ACTA1 UQCR10 HLA-C ALDH3A2 TM9SF1 TMEM33 IPO9 ECPAS FITM2 GNA11 HBE1 OCIAD1 MRPS31 SFXN3 HSP90AA1 RHOC EEF1A1 SPCS3 STK11IP NRM MMGT1 PRSS1 KPNB1 GANAB PLXNB2 ATAD1 ATP5PD TMEM68 ALG8 RER1 EZR RHOA COMTD1 RAP1B ERMP1 SLC38A2 MRPS21 NPTN TTYH3 GOLIM4 MIMS1 ARL6IP5 COX11 COX5A PRDX1 TOMM70 DHX9 MT-ND5 ATP6V0A1 PPIB CLDN6 RAP2B SCARB2 CAV1 TUBB2A FDFT1 MRS2 COL6A3 GPRC5A KCNN2 IMMT MYH10 HACD3 CD63 GJA1 SRPRB CNNM3 RPS17 HSPD1 CXADR TAPBP RPL27 KRT18 DHRS7B TMEM245 RPL24 HNRNPM TMEM135 PPP1CC HCCS AMFR DDX39A HK1 SYPL1 MRC2 ERLIN1 TMTC3 TUBB KRT10 GOSR2 ALG3 MRPL4 CTNND1 VCP NDUFAF4 UBA52 GDAP1 RPL36 TDRD12 NDUFB3 TMX1 BPNT2 PRDX3 UBE3C BSG TUBA1C MAP1LC3B2 PSMC4 CS COX4I1 SLC25A13 ARF4 SFXN2 PHB1 CAMLG GOLGA5 SLC25A26 ADAM10 HSDL1 DAAM1 BET1 UQCRFS1 RPL10 LARGE2 VIM TMEM167A CDS2 CLTC ORMDL1 SSR4 PIGT MAN2A1 DPP4 RPL6 SLC29A1 UQCRC2 EPHX1 MBOAT7 H2BC21 CD9 YME1L1 PLD3 CYBC1 MDH2 ANXA5 SELENOI B4GALT1 SPTLC2 ALCAM CD276 RPL3 LMBRD1 PTGES CD47 ATP5ME CDIPT DHCR24 SLC61A1 ATL1 HACL2 TMEM14B RPL12 B3GAT3 AAAS RPL8 HSP90AB1 ATP5PO CDH2 MRPL23 ATP2C1 PI4K2A A2M HTATIP2 ATP5PB ALDH1A1 CISD1 ATP6V0C

Column: 41598_2017_15347_MOESM2_ESM.xls-MS_Experiment_Data_2-Table_S1_Identified_proteins_in_the_human_membrane_proteome_of_hiPSCs_hESCs_and_somatic_foreskin_fibroblast_HFF
Caption: mass spectrometry and the above three integrated protein profiles were listed in Supplementary Tables **S1**  Supplementary Tables S1
Genes (772): RPL8 UGT8 VCL RPL23 RAB3B SLC39A14 AMFR ATL3 DEGS1 CAV1 TMT1A MAPK6 HACD3 AASS GPC6 PLD3 DLAT FDFT1 TM9SF4 P4HB NCEH1 CD63 RAC2 ENO1 LNPEP RPS23 DERL1 PKMYT1 HLA-A SURF4 LEMD2 STX18 DNAAF5 CCT6A SF3B1 APOL2 ICMT RPL18A PDCD6IP SLC25A6 ATP6V0C HADHA RHOA SELENOI PDIA3 MOGS SLC1A3 PGRMC1 GGCX TMEM41B LMF2 PCDH8 PODXL FAP ALDH3A2 DDX5 H1-5 PPP2R1A SEC22B DHCR24 TMEM167A RPS13 TECR TMEM97 UBA52 VMP1 RALA RAB8A SLC44A1 MTDH VAMP8 HNRNPM ABHD12 GANAB SLC30A7 FKBP11 H1-2 MTCH1 RPS10 CDIPT RPL9 ITGB1 ANXA2 ATP2B3 GNA13 TMEM106B SEC62 IMMT RPS20 TMTC3 ITM2C NPM1 SNRPE TMED5 DDOST APLP2 RDH11 RMDN3 COL1A1 LPCAT1 ACSL3 SLC2A1 GNAI1 RECK CYB5R3 REEP6 CLN6 STOML2 AUP1 MAGT1 GLT8D1 SCARB2 TTYH3 SEC61B CISD2 TMEM59 SLC1A5 EEF1A1 RPL13A CLDN7 JUP DHRS7 SRSF7 LRP10 RPL10 GPR143 ECE1 MT-ND4 PHF7 TMEM165 RPS4X UQCR11 ALG8 ANXA1 KIAA2013 ALG5 PTK7 NDUFB3 GPD2 STX7 CXADR TIMM50 PDIA6 CDH2 CERS4 ERGIC2 ATP5MK TMEM256 M6PR LMAN2 DSG2 XXYLT1 EHD2 CFL1 SEC11A HNRNPK ABCD3 CALR PFN1 RAP1B ACTB RPL3 FTL SRSF4 KRT10 BAG2 ANPEP UGT3A1 RPL7A SLC38A2 ITGA3 SOAT1 SLC7A3 BCAP31 SLC25A5 SEC23A HGSNAT NOP56 FLOT1 NDC1 ANTXR1 HSP90AB1 ACTR3B HNRNPH1 CYP2S1 RPL26L1 PHB2 IER3IP1 TMED4 SLC38A1 RAB1B NAP1L1 RAB21 TPBG TMEM43 SELENON RPL11 SYS1 SCCPDH MTFP1 YIF1B CD59 POR FAM241B SLC23A2 MT-ATP6 TMEM161A SLC5A6 SGPL1 KIRREL1 ALDH18A1 CACNA2D1 PLSCR1 GNAS SPTLC1 HSPA5 RPL36 KIR2DS5 ATP2A2 TOMM40 GOSR2 SFXN3 NT5E ABCB7 API5 RTN4 FAU NPC1 NUCLEOLIN RRAS2 RPL13 CNIH4 SNRPD3 H2BC21 RPL24 CTSD ACTN1 ESYT2 TMEM70 GJA1 CDH13 MT-CO2 MYH9 VDAC3 KDELR2 ITGA2 AHNAK RAB27B ANTXR2 MSN FN1 DAD1 CD151 SLC25A1 SCAMP2 RSL1D1 RPS24 SSR1 CLPTM1 RPS16 PELP1 PIGK CYB5R1 RPS15A NUP210 RPN2 RAB1A NPTN PHB1 SQOR MLEC AP1B1 LMAN1 SEC61G MFGE8 STX6 DYNC1H1 ARF1 SLC2A3 DHX15 SQSTM1 MGST3 GOLM2 MRC2 HSP90B1 SLC25A10 TPP1 LRRC59 EMC7 RPL35 ACTA1 TM9SF3 UQCRFS1 DCAKD NME1 EPPK1 RBMXL2 MFSD1 TMED10 C2CD2 NDUFA9 COX4I1 UQCRC2 TUBB TOMM22 TMEM33 HLA-C UQCRC1 APOO CSE1L LAMP2 TRPV2 AFG3L2 TRAM1 CD44 GNB2 SURF1 SFPQ TPM1 RPL15 SLC4A7 HNRNPU TMBIM1 HLA-B SEC61A1 IGF1R GAPDH MRPL4 DNAJC16 ITGA5 MEST EPHA4 ATP5F1C GLIPR2 RAB17 RPL27A SRPRB HNRNPC MAN2A1 NSDHL SERPINH1 LBR HBE1 SHMT2 PBXIP1 TLCD1 FLNC ACP2 NEGR1 ARL6IP5 CKAP4 ATP1B3 ATP5MG PIGS LRP1 ILF3 CANX PDIA4 COL1A2 TMED2 OSBPL8 ATP5F1B HSD17B7 SCAMP4 ATP2B1 ERGIC1 MAL2 TMX1 VAPB DHRSX COG4 ATP5PB SLC7A5 CAND1 TMEM147 ALDOA RPS25 STX8 LGALS1 RAB2A BSG SMPDL3B PPIB DNASE1L1 VDAC2 MYH10 ARF4 IGSF8 RPS15 SLC25A24 FASN SPCS3 APMAP RAB5C APOE CS SSR4 VTI1B PRPF8 OCIAD1 ANXA4 LAMP1 ABCC1 RHOT1 GNA11 NONO SSR3 FTH1 CLDN6 HNRNPA0 RAB9A KRT9 SPCS1 ITGAV SPTLC2 RPS14 SLC16A3 TM9SF2 ALPL PTBP1 RPL35A ERG28 TMEM14C FUS ATP6V0A1 PPIA DPP4 SEC61A2 RAB10 ARSL SYNCRIP TOR1AIP1 TMX2 COX7A2 RACK1 ITM2B ANXA5 FAR1 RPS17 TOMM70 TCIRG1 VCP YWHAE RETREG3 ATP13A1 HNRNPA2B1 LAMTOR1 RPL23A BSCL2 ANO10 RAB31 ARL6IP1 FAF2 NIPBL AGPAT1 RRAS MYADM RAB18 HSPD1 PNPLA6 RHOT2 DHRS7B PTRH2 VDAC1 TMEM205 ARL8B EMC6 CEP135 DDX3X RAB11B TMED9 FLNA ERBB2 CD81 ATAD1 KRT18 IGF2BP2 EPHA2 RFTN1 CLTC PRKCSH GNAI2 KIF15 SCD AGK STX12 SLC16A1 RPS19 UGP2 RPL31 ALYREF SLC75A1 CERS2 UBE3C MPDU1 ATP5PD PROCR FNDC3B KPNB1 FKBP8 HEATR1 RPL19 EGFR ERLIN2 THY1 HSPA9 MBOAT7 S100A11 LDHB GNG12 RPL4 CDS2 DPM3 B3GNT7 RPL6 LMNB1 SNAP23 STX5 TMEM87A ATP5PO PGRMC2 TMCO1 STT3A PTDSS1 CYC1 DOLPP1 IGF2R RAB13 GALNT1 UBXN4 IKBIP MSMO1 CHCHD3 CYRIB JAGN1 RPS26 ENG RPS3 STT3B VKORC1L1 KRT8 HSD17B4 SACM1L SEC63 MYOF RPL18 PIGU PTGIS CLN8 SPNS1 PCYOX1 ESYT1 FLOT2 BST2 ATP1A1 HSD17B12 DHCR7 MATR3 SLC25A4 TOP2A XRCC5 FXR1 PSEN1 TAP1 HYOU1 SLC1A1 GCN1 CAD EMC1 L1TD1 HACL2 TMED1 CD47 STPG4 RPL12 STARD3NL CYP26A1 RPS5 ASPH SNRNP200 MVP DHX9 CYB5B TRAP1 ATP11C YME1L1 EPHX1 MCU THBS1 PI4K2A CD9 VAMP3 PHLDB2 PLXNB2 KDELR1 ALG1 PCDH1 REEP5 FAM3C COMT ALCAM ENPP1 CYBRD1 RPL17 PSAP RPS6 HK1 GPI GOLIM4 TUBB4B EEF2 SAMM50 CDC42 VAT1 BPNT2 MYO1C SERPINE2 RPS7 MIA3 RTN3 GALNT2 EPCAM LDHA ATAD3A SLC27A3 PEX14 CTNNB1 COPB1 PREB ANXA11 FOXP1 MGST1 CHST7 F11R RPL14 TUFM UGGT1 MCAM GNAQ LGALS3 DDX18 MRS2 RPL27 LETM1 EMD RPS2 ITGB5 LRPPRC KDELR3 ANXA6 PTPN1 RPN1 ATP5F1A ATP5MF TMEM109 RAB7A OCIAD2 RPL10A BCS1L CAP1 PKM NUCB1 RAP2B PRDX1 CLPTM1L SLC25A13 DNAJC5 HMOX1 GLG1 TMX3 MGAT1 EIF4A3 CPD PHGDH GPRC5B TUBA1A TLN1 RPS9 HM13 STOM SORL1 LRRC8A RAB6A ERLIN1 GOLT1B CTSB ATP6AP1 SLC12A9 VIM GPX8 KRT2 EXD2 VMA21 COX5A RPS3A MTCH2 RPS8 CCDC47 NCSTN KRT19 SLC25A11 ABCB6 TUBA1C RAB14 GPRC5A SFT2D3 GDAP1 IFITM3 TBL2 CPT1A RAB32 MMP14 RETSAT PIGT NAT10 TFRC TUBB2A NAPA DDRGK1 RPLP0 GNAI3 ITGA6 TMEM41A NCLN KRT1 ZMPSTE24 NLGN4Y EMC3 HSPA8 BST1 FADS2 IPO5 RAB5B MDH2 ATP2B4 CD276 VAPA IGF2BP1 PLSCR3 ILF2 ARL1 GALNT7 DPM1 ATP1B1 TUBB3 CAVIN1 UQCR10 SLC25A3 CTNNA1 SNRPD1 TM7SF2 HSPB1 CTNND1 SEL1L AAAS SH3GLB1 MGST2 SFXN1 RDH10 MYBBP1A ATP2C1 SLC7A1 SLC17A5 SDHA SCAMP3 GPC4 CDH1 PRXL2A VEZT CLIC1 ATP6V0A2 ALB

Column: 41598_2017_Article_15347.nxml--Gene_Symbol
Caption: and Rap1B were down-regulated in both hiPSCs/HFF and hESCs/HFF but up-regulated in hiPSCs/hESCs (Table **4A**)  The expression log2 ratio of the discriminated proteins in the hypothetical incomplete regulated pathways. (A) Pathway focal adhesion (B) Pathways oxidative phosphorylation and TCA cycle and respiratory electron transportA.ACTN1CAV1FN1RAP1BRHOAVCLB.ATP5HATP5J2ATP5LCOX4I1CYC1NDUFA9NDUFB10NDUFB6UQCRFS1UQCRQ
Genes (16): ATP5MF VCL UQCRFS1 FN1 ATP5MG UQCRQ CYC1 CAV1 COX4I1 RAP1B RHOA NDUFB6 NDUFA9 ACTN1 ATP5PD NDUFB10

Column: 41598_2017_15347_MOESM7_ESM.xls-hiPSCs_vs_HFs_down-Unnamed_0
Caption: proteins that contributed to the significance of these pathways were summarized in Supplementary Table **S6**  Supplementary Tables S6
Genes (443): RPLP1 RPL27 PFKP DNAJB11 RHOG PSMA5 HSP90AA1 SPARC EXOC5 SRPRA EPN1 RPS21 HSPB1 RAB4A PIN1 PSME2 ZYX SSR4 SLC25A6 EIF2S1 CALU SCARB2 TAP1 ARPC5L PSMD7 TBC1D8B EIF3J PDGFRB EHD2 ATP6V1G1 GRHPR DPYSL2 TXNDC5 RPL27A RPS12 CCT4 MSN SEC24B ARHGDIA PSMC2 PRKAR1A TGOLN2 CCT5 CANX RIGI CHMP2A SEC24C CTSL EIF3E RPL13 SRPRB UBA6 COPB2 RPS16 EXOC1 EIF4H RAB5C CDK4 CAPZA2 COL1A2 IQGAP1 PSMD11 LAMB1 RPL18 DDOST UBE2M RPL12 PSMC6 VCL EIF2B5 PSMA6 RPS24 EPS15L1 CLTC CLTA HSPA1B ARHGEF17 RPS8 RPL28 PFDN5 BAD RPS29 RPL32 DAD1 PSMB1 ARPC5 PTPN1 PSMD14 ERAP1 PSMF1 CTTN EIF3H RAP1A HEBP1 UBA1 CTSB CAB39 CAP1 RPS23 PICALM KIF3B ACTR1A CD81 EPHA2 WFS1 RPS3 DNM3 HEXB CD99 ATP6V1A PFDN1 EGLN1 ITCH PSMC3 TRIM25 ARFGAP1 COL6A2 PYGB KPNA4 COL1A1 EIF3I PMM2 COPB1 GPC1 SRGAP1 WDR1 CDC37 PSMA7 EIF2S2 PRKAR2A RPS28 CTSZ RPL18A RAC1 GYS1 MYL9 UBR4 ACTN2 STAM PFKL EIF2B2 RPS19 ACTN4 CCT8 EXOC2 MAVS RPL35A DCTN1 NCKAP1 EIF3D RPL17 MYO18A HSP90B1 PSMD2 EIF4A1 PGM2 CNTNAP1 GYG1 AP2M1 PSMD3 PPP2R2A PAK2 AP2A2 TFG RPS9 NSF ABL1 EEF1D ITGA3 PITPNA GBF1 SSR3 RPS27L EGFR PYCARD MTOR BID CAPZA1 STIM1 SH3GLB1 RPS5 LMO7 RAB3A PSME1 RPS11 PSMB4 STX7 RPS27A COL6A1 EHD1 ALG5 RELA SEC23A FLNB ROCK1 SEC11A STX12 RPS13 EIF5B DCTN2 ATP6V1E1 B2M CTSA RPS15A RPN1 EEF2 EXOC8 STX4 CHUK EIF5 CRK RPL19 SEC61B EIF3G ACAT1 EEF1A1 PSMB7 RPL10A PPP2R5E GSK3A RPL26 CASP6 PDCD6IP ARPC4 FTL CCT2 AP3S1 GSK3B YWHAQ HSPG2 SHC1 EIF2S3 ATP6V0D1 TUBA1C COL5A1 GAPDH RRAS VPS4B TFRC EXOC3 PPP1CB RPL30 CD151 NAPA RASA1 AKAP9 HGS ARFGAP3 ACTB RPL36 CYFIP1 DYNC1H1 DPM1 LDHA ALDOA YWHAZ DNAJC3 LAMC1 PVR VIM SEC61A1 SH3GL1 ARPC1A COPE SRP68 RPL24 GALNT2 RPL29 VASP VKORC1 GAK SRP19 COPA MRC2 ATP6V1B2 CCT3 PSMA2 BCAP31 STUB1 PFDN4 CLTB AP1M1 TUBB3 RPS18 EXOC4 FLNA ARHGEF2 PSMB2 ATP6V1F PPP2CB RPL8 RDX RPL22L1 EEF1G HAGH VBP1 RAB5B YWHAB LAMB2 PSMC5 PSMD12 AP2A1 PSMD6 EXOC7 HSPA8 EIF3F RHOC CFL2 LNPEP PSMB3 STT3A CHMP5 MAP2K2 MAP2K3 ARPC1B PIP4K2A GNS KPNB1 RAB11FIP5 RPL34 COPG1 ARCN1 KIF5B DPP4 GMPPA CFL1 RPL7A PSMA1 EHD4 DBNL ATP6V1D LGALS3 SPCS3 PKM VAMP7 MYDGF GNB2 PIK3C3 PIGS PRKAA1 SRP72 ETF1 ELOB DEFA1 RPS2 PRKCSH RPL23A PSMB5 ABCC4 GNG12 HSPA5 PSMA3 EEA1 EIF4B MYO5A MAP2K1 CDC42 JAK1 ARSB RPS14 AGA SLC25A12 HEXA PFN2 ARPC2 PLXNB2 PFDN6 EIF3B RPL4 MYH9 EIF3A CCT6A PFN1 ME1 RTN4 PSMD5 YWHAG LMAN1 APPL1 UGGT1 RPS17 THBS1 THY1 SQSTM1 PDIA5 IGF2R CDH2 NMT1 RPS4X COPZ1 ANXA1 LMNA NPEPPS GLS ARF6 TBCC PRKCA RPS6 EIF4G3 TUBB6 RAB7A CCT7 EIF3K CHMP4B RPL14 PSMD4 ILK CAPN2 PARVA PFDN2 IPO5 SEC24D RAB3B ITGB1 ISG15 CALR ITGAV ERO1A RPLP0 AP3B1 RPLP2 PSMC1 ITGA2 STAT3 ARHGAP35 SNX9 VPS4A HSPA2 STAT1 GMPPB PIP4K2B EIF2B1 PSMD13 PDIA3 TCP1 ROCK2 TCIRG1 RPL11 TLN1 MAPK1 RPS7 ITGA5 MGAT1

Column: 41598_2017_15347_MOESM7_ESM.xls-hiPSCs_vs_HFs_up-Unnamed_0
Caption: proteins that contributed to the significance of these pathways were summarized in Supplementary Table **S6**  Supplementary Tables S6
Genes (285): SRSF8 PRPF4 DHX15 POLR1E NUP107 TRA2A POLD3 XPC SLC3A2 LSM4 CLNS1A TCERG1 SNRNP40 MCM2 MAGOH RAD21 THOC3 RFC1 PHF5A POLR3A PABPN1 GTF2E2 SF3A3 EXOSC10 TIMM10 NUP50 POLB PPIH FXN GTF3C4 DHX9 KIF11 RCC2 HNRNPM CPSF3 SRSF1 SLC25A5 JMJD1C TAF5 PTBP1 UBTF SNRPA1 NUP88 NUP43 PPIL1 SF3A1 RPA2 MCCC2 POLR2H SNRPE CPSF1 TFAM PRIM2 LMNB1 PCM1 NCBP1 KDM1A CNOT11 RRM2 EHMT2 SUPT5H LIG1 PCNA POLR2B GTF3C2 SLC2A1 TIMM44 RNPS1 SF3B6 PRPF19 PMPCB AUH ACIN1 CRNKL1 BLM STAG2 POLR1D HNRNPR DDX42 HNRNPA1 TIMM13 SMC1A HNRNPA2B1 SMC3 TOMM40 SNW1 SAMM50 XPO1 ACAA2 PNP SRSF9 NUDT21 SRRM1 TIMM10B RPA3 U2SURP CCNB1 SMARCA5 RBBP4 METTL3 PNPT1 THOC1 PRPF38A HMGA1 ISY1 RBM5 NUP93 CBX3 ORC2 RFC2 POLR2L HSPD1 CBX5 BANF1 POLD1 HNRNPD RNMT IGF1R CENPU ACO2 NUP155 SRSF10 SLC2A3 EXOSC4 SF3B1 NUP153 TOMM22 MPG HNRNPF CPSF2 CCAR1 WBP11 SUPT16H SLC12A7 SLC7A5 SMN2 XRCC1 CTNNBL1 HNRNPA0 PRKDC MCM4 SNRPB2 BCAS2 SF3B2 CSTF3 LSM6 HSPA9 EXOSC5 HNRNPH1 POLR2A AAAS SLC4A7 FEN1 SEH1L EXOSC6 SNRPD2 POLR2C TIMM8A SRSF3 ORC3 RBM25 FUS NXF1 NME3 NPM1 POLRMT SNRPB NUP133 U2AF1 NUP214 KIF2C DDX23 POLR3D SLC7A3 KIF23 PAPOLA INCENP MCM6 POLR1B TAF4 HNRNPC XRCC5 NUP54 XAB2 TCEA1 SNRPF SUGP1 H2BC26 NUP210 PLK1 TIMM50 SNRPD3 POLR2E HDAC2 SF3B5 PRPF3 H4C15 HNRNPK LSM2 ALDH7A1 PRPF6 TRA2B RBM8A RBMX SNRNP200 SNRNP70 HMGCS1 SRSF4 CWC15 HNRNPU EFTUD2 HIBCH RNASEH2A ALDH6A1 EIF4A3 DHX8 AQR PSIP1 SMNDC1 DDX20 RFC4 CDCA8 SRSF11 PQBP1 SNU13 PRPF8 NUP205 SF3B3 CYC1 SSRP1 KIFC1 LSM7 LSM3 HADH TIMM9 MCM3 U2AF2 NUP58 DBT KIF20A TBP EXOSC7 RCC1 ALYREF KIF22 H2AX CKS1B POLR1C RAE1 ALDH1B1 CCNB2 CSTF1 HNRNPA3 SYNE2 NUP37 SNRPA DUT SART1 POLA2 HNRNPL SLC25A4 SNRPD1 CTPS2 PARN TAF10 MTREX GTF3C3 SIN3A CPSF7 RANBP2 TPR ACAT2 DDX5 SLC25A13 AKAP1 PMPCA NUP35 EXOSC9 SF3A2 NUP62 MCM7 RBM17 RPA1 CSTF2 XRCC6

Column: 41598_2017_15347_MOESM7_ESM.xls-hESCs_vs_HFs_down-Unnamed_0
Caption: proteins that contributed to the significance of these pathways were summarized in Supplementary Table **S6**  Supplementary Tables S6
Genes (421): RDX VKORC1 PDGFRB TCIRG1 COPE PFDN4 IPO5 RPL14 ARHGAP35 RPS11 HEBP1 AP2A1 ARPC1B RPS8 ARPC2 HEXB KRAS GNG12 RPL4 CD81 PSMA7 CCT5 SNX9 PVR MSN EIF3K EEF1G EXOC5 ETF1 RPLP2 LNPEP GPC1 TFRC AP1M1 CAPN2 THBS1 PPP2CB PLXNB2 EPN1 GBF1 RPL11 RPS12 SEC11A KPNA4 EEF1A1 CLTC CLTA ILK PYGB CD151 YWHAQ DCTN2 PSMA1 CALR SLC25A6 RPL18 SLC38A2 SH3GLB1 WFS1 RAP1A RPL8 RHOG PPP2R2A NPEPPS B2M ATP6V0A1 RPS14 EHD4 EIF3G PMM2 TAP1 ARF6 PSMB4 PSMB5 DBNL EIF5 TUBB2A RPL23 PIK3C3 MAP2K2 EIF4G3 CFL1 CCT8 ROCK2 CHUK PFN2 EHD2 RPS17 SPARC LAMP1 PFDN1 ALG5 SEC61B PSMD7 HSP90AA1 PSMD11 CAPZA1 PITPNA CD99 EHD1 ARSB CTTN EIF3J ATP6V1G1 FLNA RRAS PICALM EEF2 IGF2R PSMC1 RPS19 PFDN6 RPS7 PSMF1 EXOC4 EIF4H RPL34 CRK FZD7 EIF3E RAB4A DAD1 RPL19 NAPA RPL38 EIF4A1 LSM1 GYS1 SRGAP1 ACTB CDK4 RPS24 PSMD5 RPL18A CCT2 NCKAP1 NSF YWHAZ EEF1D ARCN1 LMO7 LAMB1 CHMP5 WDR1 PSMD4 ATP6V1D CDC42 COL5A1 PSMA6 ISG15 RPL27 PRKCA RPN1 PAK2 AGA MAVS SSR3 GSK3B TBCC CAP1 MRC2 TXNDC5 JAK1 APPL1 RPL12 TUBB6 RPL24 SRP68 VIM EIF2S1 STAM PSMC3 ACTN2 GALNT2 SEC61A1 RASA1 PRKAR1A MGAT1 EGFR VPS4A CALU ERAP1 DYNC1H1 CCT7 BAX EXOC7 CCT3 NMT1 CTSB RAC1 CAB39 RPS4X TUBB3 PTPN1 EIF5B PSMD3 EXOC8 PSMC2 BAD TLN1 ANXA1 KIF5B LMAN1 EIF2B5 RPL7A PSMD2 SEC23A COPZ1 COL1A2 KIF3B GSK3A SCARB2 SSR4 PSMC6 RPS21 PSMA5 PRKCSH SRPRB RPS5 STT3A GTF2F2 ATP6V1B2 ATP6V0D1 COPA GMPPA GLS VBP1 CNTNAP1 CYFIP1 EEA1 COPG1 RPL26 PRKAR2A EIF4G2 CTSL PRKAA1 SLC25A12 DNAJC3 ARFGAP1 CCT4 ARFGAP3 ITCH RAB3B RAB5B RPL36A RPS9 EXOC2 RPL36 RPL17 HSPA5 UBE2M DDOST ITGA3 MYH9 PFDN5 PSMB3 CCT6A MYO5A CLTB ATP6V1A ABCC4 RPLP0 ARPC5L EIF3H EIF3I COL6A1 UBE2V2 RPS29 HSPB1 UBA6 ITGA5 DPP4 EPS15L1 HSPG2 EXOC1 HSPA1B BID RPS27L PSMD6 RHOC SEC24B RPL32 MAP2K3 PSME2 EIF3F TFG YWHAB UBA1 SRP19 ACTN4 RPLP1 LMNA PSME3 UBE2N COPB2 RPL23A VPS4B PSMB7 RPL27A RPS18 ITGA2 PIP4K2B STAT1 UBR4 EIF3B KPNB1 SRP72 SEC24D PSMB1 PSMA3 PSMD14 RTN4 ARPC5 COL1A1 RPS3 TGOLN2 RPL28 ATP6V1E1 ITGB1 IQGAP1 ARHGDIA VCL CTSZ RPS23 SQSTM1 PSMB2 CSNK1A1 ARPC4 RPS2 AP3B1 RPS28 DNM3 RELA TRIM25 RPS15A TUBA1C RPS6 EIF3A CAPZA2 CNOT12 GMPPB CDC37 EPHA2 EIF3D COPB1 MYL9 AP2M1 PFN1 RAB5C STAT3 PSMA2 DVL2 AP3S1 RAB11FIP5 GNS ARHGEF17 RPS13 DNAJB11 SPCS3 SHC1 PIGS HSPA8 AP2A2 THY1 MAPK1 SRPRA PARVA GAK PSME1 EIF4B RPL13 DPM1 PIN1 STX12 PDCD6IP MYDGF COL6A2 RPL35A EIF2B1 TCP1 CTSA CDH2 RPS27A EIF2S2 ATP6V1F VASP MARCKS LGALS3 PDIA3 RPL30 PFDN2 PSMD13 EIF2B2 PSMC5 DCTN1 CFL2 ROCK1 SH3GL1 RPL29 STUB1 RPL22L1 VAMP7 ITGAV RPL10A RAB3A ZYX ARPC1A ATP6V0C PSMD12 SEC24C ELOB EXOC3 ARAF EIF2S3 UGGT1 CACNA2D1 RPS16 ACTR1A BCAP31 STIM1 HGS

Column: 41598_2017_15347_MOESM7_ESM.xls-hESCs_vs_HFs_up-Unnamed_0
Caption: proteins that contributed to the significance of these pathways were summarized in Supplementary Table **S6**  Supplementary Tables S6
Genes (298): NUMA1 ORC2 MAGOH EFTUD2 SF3B2 SF3A3 HNRNPA3 ORC3 RFC4 MCM3 SUPT5H RBM5 TRA2A FLNB U2AF2 SNRPD2 PRKAR2B SMNDC1 DHX9 TAF4 DDX5 XRCC5 NUP62 HNRNPF SMC1A CCNB1 CKS1B ACIN1 SRSF1 GTF3C2 DHX8 HSPA9 MCM2 WBP11 PQBP1 RCC1 MCM7 PCBP1 CKB SLC25A4 PCM1 SSRP1 HNRNPD ISY1 SLC12A7 HNRNPL LSM2 HMGA1 NUP210 U2SURP EXOSC9 CCNB2 RFC1 HNRNPA1 SRSF4 TRA2B PSIP1 PAPOLA PPIL1 RAE1 METTL3 EHMT2 CPSF1 POLR3A BLM PRPF6 RPA3 POLD3 PRPF8 HNRNPUL1 PRPF4 POLA1 AASS SNRPB POLR1C POLR2L POLR3D DDB1 TCEA1 CSTF1 HNRNPA2B1 PRPF19 POLR2C GCDH MCM4 SNRNP70 KPNA2 CPSF3 XRCC6 TOMM22 LSM3 PNPT1 SEH1L HSPD1 RBMX SF3A1 HDAC2 CPSF7 DDX23 RNPS1 CBX5 SF3A2 CKMT1B THOC3 PIPOX CAD MTREX SF3B3 HNRNPM NUP54 SNRPD1 POLR2B RNASEH2A SF3B1 HNRNPH1 SF3B6 GTF3C4 ALDH1B1 NUP205 TOMM40 TIMM13 NUP214 POLR1B EXOSC6 KDM1A SMC3 INCENP NUP133 POLR2A HMGCS1 RBM25 ALDH6A1 PRIM2 PNP POLR1E RBM8A TIMM10 TFAM NCBP1 DDX42 NUP43 SLC25A13 SLC2A3 SNRPC KIF11 ACO2 ATP5F1A POLB NUDT21 EXOSC7 XAB2 POLD1 TERF2 ALDH3A2 SUGP1 HNRNPA0 MCM6 LIG1 PABPN1 NUP50 SLC7A3 CDCA8 CYC1 RNMT SIN3A HNRNPR SNRPA CSTF2 AAAS NPM1 SNRNP200 SF3B5 RBM17 PRPF38A H4C15 TUBA4A SLC2A1 NUP88 AUH MRE11 HNRNPU CLNS1A KIFC1 LSM4 BANF1 DDX20 DBT SLC4A7 TIMM50 RAD50 LMNB1 SRSF10 LSM6 AKAP1 POLRMT PHF5A PRKDC RCC2 POLR2H TIMM9 U2AF1 TCERG1 CTNNBL1 NUP93 KIF2C CPT2 RBBP4 SUPT16H EXOSC4 SNU13 UBTF FUS AQR RSF1 ATP5F1B SYNE2 SMN2 EXOSC5 RFC2 PARN RBBP7 SNRNP40 NUP35 MCCC2 POLR2E BCAS2 TIMM10B ARG2 KIF22 SRSF8 DHX15 CCAR1 EP300 SRSF9 SRRM1 POLA2 GTF2E2 GTF3C3 SNRPD3 SAMM50 CENPU PTBP1 XRCC1 PPIH SNW1 RPA1 MPG RAD21 PLK1 KIF20A NUP153 APEX1 STAG2 DUT CWC15 ALDH7A1 NUP107 THOC1 HNRNPK XPO1 SRSF3 SNRPA1 HNRNPC H2AX EXOSC10 SART1 TBP SMARCA5 DIDO1 FEN1 CSTF3 PRPF3 TPR NUP58 PRODH SRSF11 SNRPB2 FXN EIF4A3 CPSF2 RANBP2 CBX3 HADH TAF10 ACAA2 TIMM8A NUP155 RPA2 CNOT11 SNRPF TIMM44 JMJD1C LSM7 NME3 TAF5 NUP37 CTPS2 SNRPE
